Gene lists read by software from the paper's tables and supplementary files (Rummagene). Names were converted to human gene symbols, whatever the organism studied; row order is not kept.

Genes (52): DSCAM, PAX3, DISP3, PTPRT, CACNG4, DLG2, FAM171B, CYP11A1, BNIP3L, PRKG2, SORCS1, CCT2, HPSE2, NOSIP, SPIDR, KIT, TEF, CACNA1C, CLIP4, PTPRN2, GPC5, SLC36A1, TMEM138, ZC3H3, EPB41, EVC, SOX5, CFI, RALGPS1, ALK, SLAIN1, FHAD1, CPVL, ITGA2B, CADPS2, RAD9A, HDAC4, LDAH, SOX6, PM20D1, TLL1, CSRP2, NUP210L, ZNF787, TMEM126B, FRAT1, EPDR1, FBXO7, BRAF, CSGALNACT1, DLGAP2, PITPNM1
Column: main.nxml-Table_4-Gene

Paper: PMC11699310
